Gene lists read by software from the paper's tables and supplementary files (Rummagene). Names were converted to human gene symbols, whatever the organism studied; row order is not kept.

Genes (9): ABCA1, ACAT2, FABP4, HMGCL, HMGCR, HMGCS1, SLC5A8, SLC9A3, SREBF2
Column: 12864_2017_4317_MOESM2_ESM.xlsx-SPNs-The_detected_SNPs
Caption: compared within DG and UG heifers during the second dietary transition period (89% vs. 7**2**)  Differentially expressed genes in Down group (89% vs. 72% grain) (worksheet 1); Differentially expressed genes in Up group (89% vs. 72% grain) (worksheet 2); Networks enriched using DE genes in Down group (89% vs. 72% grain) (worksheet 3); Networks enriched using DE genes in Up group (89% vs. 72% grain) (worksheet 4); The detected SNPs (worksheet 5). (XLSX 67 kb)

Paper: PMC5735905
